Paper: PMC4417464
Gene lists read by software from the paper's tables and supplementary files (Rummagene). Names were converted to human gene symbols, whatever the organism studied; row order is not kept.

Column: v1.xml-Table_1-Gene_Name
Genes (5): EZH2, GAPDH, GATA2, HOXB4, SPI1
